Source: Rummagene, which extracts columns of genes from supplementary tables. Genes are given as human symbols even where the study used another organism, and not in the table's order.

Genes (8): MT-ATP6, MT-ATP8, MT-CO1, MT-CYB, MT-ND1, MT-ND3, MT-ND4, MT-ND5
Column: 12864_2017_4424_MOESM4_ESM.docx-0-Genes
Caption: different spatial distances in any of 13 mtDNA genes for Mantel test (Additional file **4**)  Significant values of GLM and Mantel Test for Ka/Ks ratio and nucleotide diversity (π) for each gene and environmental data (SST, CHL, COM) at different class distance. (DOCX 26 kb)

Genes (12): MT-ATP6, MT-ATP8, MT-CO1, MT-CO2, MT-CO3, MT-ND1, MT-ND2, MT-ND3, MT-ND4, MT-ND4L, MT-ND5, MT-ND6
Column: 12864_2017_Article_4424.nxml--MtDNA
Caption: different spatial distances in any of 13 mtDNA genes for Mantel test (Additional file **4**)  Significant values of GLM and Mantel Test for Ka/Ks ratio for each gene and environmental dataMantelExpectationCOX1ND3ND4ND5CYTBCOM1

Paper: PMC5771141
